Gene lists read by software from the paper's tables and supplementary files (Rummagene). Names were converted to human gene symbols, whatever the organism studied; row order is not kept.

Genes (12): TNFRSF13B, MAPK8IP1, POLE, COPB1, NF1, LYST, NFKBIA, CHEK2, PI4KA, ATM, SPI1, HPS5
Column: 10875_2025_1910_MOESM1_ESM.docx-0-Gene

Paper: PMC12460494
